Source: Rummagene, which extracts columns of genes from supplementary tables. Genes are given as human symbols even where the study used another organism, and not in the table's order.

Genes (14): ACE2, ARL13B, FOXJ1, FOXP2, HMOX1, IL13, IL6, NKX2-1, SCGB1A1, SFTPC, SOX2, SOX9, TJP1, TMPRSS2
Column: JCP-237-2913-s001.docx-1-Antibody_name

Paper: PMC9088312
